Paper: PMC9873250
Gene lists read by software from the paper's tables and supplementary files (Rummagene). Names were converted to human gene symbols, whatever the organism studied; row order is not kept.

Column: ccr-22-2191_supplementary_data_s1-s2_suppsd1-2.xlsx-Supplementary_Data_S1-Unnamed_2
Caption: Supplementary Data S1 shows exploratory analysis for the predictive capacity of the continuous expression of additional genes and metagenes included in the codeset. Supplementary Data S2 shows exploratory analysis for the prognostic capacity of the continuous expression of the selected genes and metagenes  Click here for additional data file
Genes (98): ERBB2, ESR1, EXO1, CCL5, LAG3, MYBL2, SLC39A6, BCL6B, KLRB1, NAT1, FGFR4, DDR2, MAPT, CMKLR1, FHL1, CXCL9, MMRN2, CLEC14A, UBE2C, FAM124B, JAM2, GRB7, CAV1, PALMD, ROBO4, MLPH, GZMA, TYMS, NUF2, MYCT1, TIGIT, MMP11, CXXC5, PGR, ANLN, TIE1, AR, GZMB, TCF4, CCNB1, PHGDH, MKI67, MS4A2, CDC6, CENPF, CD27, ORC6, MAPK1, FOXA1, ACTR3B, BLVRA, CXCR6, MDM2, KRT14, TPSAB1, GPR160, SNAI2, VCAN, KRT17, KRT5, CDC20, UBE2T, BAG1, CD276, MIA, BCL2, RRM2, PDCD1, HDC, TMEM45B, FSTL1, CPA3, PTTG1, PLCE1, BIRC5, SFRP1, BRCA1, HEG1, KDR, MYC, NDC80, CEP55, MELK, CDH5, CD8B, KIF2C, PRF1, PSMB10, EGFR, CD8A, DIPK2B, GNLY, CCNE1, KLRD1, FOXC1, CDH3, BRCA2, FXYD3

Column: ccr-22-2191_supplementary_data_s1-s2_suppsd1-2.xlsx-Supplementary_Data_S2-Unnamed_2
Genes (38): BMP2, SOCS3, CACNA2D3, MME, PSMB9, NKG7, BCL2A1, GRIA3, CCNA1, IL6, VIT, TGFB2, GZMH, STC1, KLRK1, CXCL5, LIFR, CES1, TYMP, IDO1, CCR5, CD274, SLC28A1, LEP, HAS1, HOXA9, NRCAM, JAK1, PLCB1, CXCL10, ANGPT1, IL22RA2, VIM, TWIST2, IL24, STAT1, CTSW, PDCD1LG2
